Paper: PMC11922887
Source: Rummagene, which extracts columns of genes from supplementary tables. Genes are given as human symbols even where the study used another organism, and not in the table's order.

Column: fphar-16-1515787.nxml-TABLE_1-HDAC_specificity
Genes (5): HDAC6, HDAC3, HDAC1, HDAC2, HDAC11
